Source: Rummagene, which extracts columns of genes from supplementary tables. Genes are given as human symbols even where the study used another organism, and not in the table's order.

Genes (93): LIF, DKK2, ACTBL2, C4BPB, CGB5, TGFBI, DSP, ANXA8, CD24, AMIGO2, ANO1, STRA6, COL7A1, HAS1, ACTA2, EEF1A2, LCP1, MATN3, COL10A1, TACSTD2, SYT15B, NTM, PDE11A, HHIP, NDNF, EXTL1, WWC1, MYLK, CDH2, PCDH1, EPHB2, ADAMTS6, DYSF, ENC1, TGM2, ICAM5, TIMP3, IL11, NFATC2, LIPH, XIRP1, C5orf46, SDC1, POC1B-GALNT4, TPM1, LOC102724428, PADI1, TSPAN13, HSPA6, KCNS3, ANXA8L1, GLI1, AQP1, KCNG1, KRT19, TSPAN2, CDH1, LFNG, ST6GAL2, SYT15, PTHLH, SERPINE1, COMP, UCN2, FOXS1, SPINT2, HES1, PLEK2, KIF26B, ID3, ADAM19, ROS1, IGFBP7, DUSP2, PLEKHN1, CRLF1, VLDLR, CELSR1, PMEPA1, SEMA7A, CGB7, CNN1, SCRG1, SALL4, HS3ST3A1, INHBA, SPINT1, ISLR2, HIVEP3, ADAMTS4, MAGED4B, RASGRP1, FOSB
Column: FEB4-10-2268-s002.xlsx-Gene_list-Supplementary_Table_1_Gene_list_of_cluster_M_in_k-means_clustering
Caption: and iCAF genes, such as ACTA2 and LIF, as well as additional genes including HA**S1**  Table S1. Gene list of cluster M in k‐means clustering  Click here for additional data file

Genes (91): PLEKHN1, HS3ST3A1, SYT15, ACTA2, EPHB2, SEMA7A, PADI1, WWC1, ST6GAL2, LFNG, MATN3, ADAM19, DYSF, CD24, HIVEP3, VLDLR, FOSB, SPINT2, C4BPB, MYLK, ENC1, ISLR2, STRA6, ADAMTS4, TSPAN13, ANXA8L1, SDC1, CDH1, TIMP3, EXTL1, UCN2, CRLF1, LIPH, HSPA6, IGFBP7, PMEPA1, CGB5, KIF26B, KCNS3, SALL4, COL7A1, DUSP2, XIRP1, AMIGO2, HAS1, PLEK2, IL11, ANXA8, TSPAN2, KCNG1, COMP, CELSR1, TGFBI, NFATC2, PCDH1, TACSTD2, SERPINE1, ACTBL2, CGB7, LCP1, RASGRP1, KRT19, FOXS1, ANO1, COL10A1, ID3, PDE11A, GLI1, MAGED4B, NDNF, POC1B-GALNT4, LIF, PTHLH, ADAMTS6, CDH2, SPINT1, TPM1, ROS1, SCRG1, HES1, CNN1, TGM2, INHBA, AQP1, DSP, EEF1A2, DKK2, HHIP, NTM, C5orf46, ICAM5
Column: FEB4-10-2268-s002.xlsx-Gene_list-Unnamed_1
Caption: and iCAF genes, such as ACTA2 and LIF, as well as additional genes including HA**S1**  Table S1. Gene list of cluster M in k‐means clustering  Click here for additional data file

Paper: PMC7609785
